Paper: PMC7500518
Gene lists read by software from the paper's tables and supplementary files (Rummagene). Names were converted to human gene symbols, whatever the organism studied; row order is not kept.

Column: izaa190.nxml--Protein
Caption: increased proteins in serum (salivary IL-6 AU-ROC = 0.886; serum CXCL9 AU-ROC = 0.864; **Table 2**)  Sensitivity and Specificity of Altered Serum Proteins in IBD: ROC AnalysisCXCL9CSF1IL-17AOSMIL-7IL-10MMP-10CCL23CCL11IL-6HGFTGF-αCXCL11CXCL1MCP-3VEGFAOPGMMP-1CD8AIL-17CIL-24AXIN1SIRT1STA1ACASP-8
Genes (20): VEGFA, CXCL1, CSF1, IL17A, CD8A, SIRT1, CCL7, CCL23, IL17C, TNFRSF11B, IL7, IL10, AXIN1, OSM, CXCL11, CCL11, HGF, IL6, MMP10, CXCL9

Column: izaa190_suppl_supplementary_tables.docx-0-ADA
Caption: the serum and saliva samples using the Olink Inflammation panel (Olink Proteomics, Uppsala, Sweden; **Supplementary Table 1**)  Click here for additional data file
Genes (35): FGF19, IL6, IL12B, IL2, CCL25, CST5, CX3CL1, IL5, CCL19, CXCL10, CCL28, DNER, HGF, IL4, CXCL11, CCL3, IL7, CXCL9, ARTN, CD40, CCL20, IL10RB, IL10, IL2RB, CCL11, IL10RA, CCL23, CDCP1, CCL4, AXIN1, CXCL6, CXCL1, IL13, GDNF, CXCL5

Column: izaa190_suppl_supplementary_tables.docx-0-IL-15RA
Caption: the serum and saliva samples using the Olink Inflammation panel (Olink Proteomics, Uppsala, Sweden; **Supplementary Table 1**)  Click here for additional data file
Genes (35): CD5, CD244, NRTN, TNFSF10, MMP10, IL17C, CD6, NTF3, TNF, TNFRSF9, SULT1A1, IL20RA, TNFSF11, CD8A, KITLG, S100A12, SIRT2, TNFRSF11B, TNFSF12, CCL7, CSF1, CD274, LTA, STAMBP, OSM, CCL13, LIFR, CCL2, TNFSF14, LIF, IL22RA1, IL18, CCL8, IL17A, SLAMF1
